Gene lists read by software from the paper's tables and supplementary files (Rummagene). Names were converted to human gene symbols, whatever the organism studied; row order is not kept.

Genes (9): EIF1, EIF3A, EIF3G, NUP35, NUP50, NUP88, NUP98, PSMD1, PSMD4
Column: pone.0186806.s005.xlsx-Sheet1-Gene_names
Caption: eIF5 which also increased the phosphorylation level at indicated site (Figs 3C, 3D and **S5**)  Phosphorylation level of many proteins in nuclear pore complex, were changed significantly in response to UV irradiation.The phosphorylation level at specific site(s) of NUP153, NUP133, NUP160 and NUP 88 were increased more than two fold under stress, while the phosphorylation level of site(s) in NUP37, NUP85, NUP155 and NUP93 were decreased significantly after treatment. So does translation initiation factor proteins such as eIF1, eIF3 and eIF5 which also increased the phosphorylation level at indicated site.(XLSX)  Click here for additional data file

Genes (1274): AAAS, AAGAB, AAK1, AATF, ABCC4, ABCC5, ABCF1, ABI1, ABI2, ABL1, ABL2, ACACA, ACAP2, ACD, ACLY, ACSL3, ACSS2, ADAM9, ADAR, ADCY6, ADCY9, ADD1, ADD2, ADGRG2, ADHFE1, ADNP, AEBP2, AFAP1, AFF1, AFF4, AGFG1, AGGF1, AGPS, AHCTF1, AHDC1, AJUBA, AKAP1, AKT2, ALDOA, ALG5, ALS2, ALYREF, AMD1, AMFR, ANKS6, ANLN, ANXA1, AP3B1, APC, APMAP, ARAP1, ARAP3, ARFGEF1, ARFGEF2, ARID2, ARL2, ARRB1, ASAP1, ASF1A, ASF1B, ASH1L, ASH2L, ASIC5, ASPM, ASXL2, ATAD2, ATAD5, ATE1, ATF1, ATF2, ATF4, ATF7, ATF7IP, ATG13, ATG2B, ATG4B, ATG4D, ATG9A, ATN1, ATP7A, ATRIP, ATRX, ATXN2, BACC1, BAD, BAG3, BAG6, BAHD1, BAP1, BASP1, BAZ1A, BAZ1B, BAZ2A, BBS2, BBX, BCAR1, BCAS3, BCL7B, BCL7C, BCL9, BCL9L, BCOR, BEND3, BET1, BET1L, BICC1, BICD2, BIN1, BIRC6, BLM, BMS1, BNC2, BOLA1, BPTF, BRAF, BRAT1, BRCA1, BRD1, BRD2, BRD3, BRD4, BRD7, BRD8, BRD9, BRF2, BRPF1, BRWD1, BTAF1, BUB1, BUB1B, BUD13, BZW2, C1QBP, C2CD5, C5orf15, CALU, CAPG, CASC3, CASP2, CAV1, CAV2, CAVIN1, CBX3, CBX4, CBX8, CCAR2, CCDC6, CCDC88A, CCDC88C, CCDC9, CCM2, CCNB2, CCNL1, CCNL2, CCNT2, CCNY, CCZ1B, CD2AP, CD44, CD83, CDAN1, CDC16, CDC23, CDC37, CDC40, CDC42BPB, CDC42EP1, CDC42EP4, CDC5L, CDC6, CDCA2, CDCA3, CDCA5, CDK1, CDK10, CDK12, CDK13, CDK16, CDK17, CDK18, CDK3, CDK7, CDK9, CDYL, CEBPB, CENPB, CENPC, CENPF, CENPO, CENPU, CEP55, CEP72, CEP76, CEPT1, CETN2, CHAF1A, CHAF1B, CHD2, CHD4, CHD7, CHD8, CHD9, CHEK1, CHEK2, CHERP, CHMP3, CIC, CIRSR, CIZ1, CLCC1, CLCN7, CLINT1, CLIP1, CLK1, CLK2, CLK3, CLK4, CLSPN, CNNM3, CNNM4, CNOT1, CNOT2, CNOT4, COASY, COBL, COG5, COIL, COPA, COPB2, CPSF1, CPSF3, CPSF4, CPSF6, CPSF7, CRIP2, CRTC2, CSDE1, CSRP1, CSTF2, CSTF3, CTIF, CTR9, CTU2, CUL3, CUL4B, CUX1, CWC25, CXCR4, CXXC1, DAB2, DAG1, DAXX, DBF4, DBNL, DBR1, DCAF1, DCAF6, DCAF8, DCK, DCP1A, DCTN2, DDA1, DDI2, DDX20, DDX24, DDX3Y, DDX41, DDX42, DDX46, DDX54, DDX59, DGCR8, DHX29, DHX8, DHX9, DIDO1, DKC1, DLG1, DLG5, DMAP1, DMD, DMWD, DMXL1, DNM1L, DOCK4, DOCK5, DOCK6, DOCK7, DOCK9, DOK1, DOT1L, DSC2, DSG2, DSN1, DTWD1, DTX3L, DUS2, DUS3L, EDC4, EDF1, EEF1D, EEF2, EFNB1, EFR3A, EGFR, EGR4, EHBP1, EHD1, EHD2, EHMT2, EI24, EIF1, EIF1B, EIF2A, EIF3A, EIF3B, EIF3G, EIF3H, EIF3J, EIF3K, EIF3L, ELAVL1, ELF1, ELF2, ELF4, ELK1, EMD, EME1, EMSY, ENOX2, EP400, EPHA2, EPN1, EPPK1, EPS15, ERBB2, ERC2, ERCC5, ERCC6, ESCO2, ESF1, ESPL1, ESYT1, ESYT2, ETV3, EVL, EXO1, EZH2, F11R, FANCA, FANCI, FARP1, FAS, FBXW2, FCHO2, FGD1, FGD6, FGFR3, FHL2, FHOD1, FKBP3, FLII, FLNA, FLOT1, FNBP4, FNIP1, FOSL2, FOXA1, FOXC1, FOXC2, FOXJ2, FOXJ3, FOXK1, FOXK2, FOXO3, FOXP1, FOXP4, FRMD8, FRYL, FTO, FUBP1, FUBP3, FXR1, FXR2, FYRD1, FYTTD1, G3BP1, G3BP2, GBF1, GCFC2, GFPT1, GFPT2, GGA3, GIGYF1, GIGYF2, GINS4, GIPC1, GIT1, GLYR1, GNL1, GNL3L, GOLM2, GON4L, GPHN, GPKOW, GPN1, GPRASP2, GPRC5A, GRB7, GSDMC, GSE1, GSK3B, GTF2I, GTSE1, GZF1, H1-10, HACD3, HAT1, HAUS6, HCFC1, HDAC1, HDAC2, HDAC4, HDAC7, HDGF, HELB, HELLS, HELZ, HIRA, HJURP, HMGA1, HNRNPC, HNRNPD, HNRNPF, HNRNPK, HNRNPL, HNRNPM, HNRNPU, HRH1, HSF1, HSPA8, HSPB1, HTT, HUWE1, IBTK, ICAM1, ICE2, IFIH1, IFNA1, IGF2R, IGSF3, IKBKG, IL3RA, ILF3, ILKAP, INF2, INO80, INTS10, INTS12, INTS13, IRF3, IRS2, ISCU, ITFG2, ITGAL, ITGAM, ITPR3, ITPRID2, ITSN1, ITSN2, IVNS1ABP, JADE1, JADE3, JMY, JPH1, JPH2, JPT1, JUNB, JUND, KANK1, KANK2, KAT6A, KAT7, KAT8, KCTD1, KCTD5, KDM1A, KDM1B, KDM2A, KDM2B, KDM3A, KDM3B, KDM5A, KDM6A, KHSRP, KIF11, KIF15, KIF1B, KIF1C, KIF23, KIF24, KIF3A, KIF4A, KIF4B, KIF5B, KIFC1, KLC1, KLC2, KLC4, KLF3, KLF4, KMT2A, KMT2B, KMT2C, KMT2D, KNL1, KNOP1, KRI1, L1CAM, LARP1, LARP4, LAS1L, LATS1, LATS2, LEMD2, LEMD3, LENG1, LIMA1, LIMD1, LIN54, LIN9, LMNA, LMNB1, LMNB2, LMO7, LPIN2, LRBA, LRCH1, LRCH3, LRFN4, LRWD1, LSM11, LSM12, LTV1, LUZP1, LZTS2, MACF1, MADD, MAP1S, MAP3K20, MAP4, MAP7, MAPKAP1, MARK2, MAST2, MAST4, MASTL, MAT2B, MATR3, MAVS, MBD1, MBD4, MCAM, MCM10, MCM2, MCM3, MCM3AP, MCM4, MCM6, MCM7, MCM9, MCMBP, MCPH1, MCRS1, MDC1, MDM4, MECP2, MED1, MED12, MED13, MED14, MED19, MED24, MED26, MED8, MEF2A, MEF2D, MEPCE, MET, MEX3C, MFAP1, MIB2, MIEF1, MIER1, MIER3, MINK1, MISP, MITF, MKNK2, MLF2, MLLT3, MLLT6, MMS19, MNT, MOB1A, MON1A, MON1B, MON2, MORC2, MOV10, MPDZ, MPHOSPH10, MPRIP, MPZL1, MRE11, MREG, MRGBP, MRTFA, MRTFB, MRTO4, MSH6, MSL1, MST1R, MTA1, MTA2, MTA3, MTBP, MTCL1, MTDH, MTFR1, MTMR2, MTMR3, MTMR6, MTRR, MTUS1, MTX3, MVP, MYC, MYCN, MYH10, MYL9, MYO19, MYO1C, MYO5A, MYO9B, MYOF, MYPN, MYPOP, NAA10, NAB1, NAB2, NACA, NADK, NASP, NAV1, NBN, NCBP1, NCK1, NCOA2, NCOA3, NCOA5, NCOA7, NCOR1, NCOR2, NDC1, NDRG1, NDRG3, NECTIN2, NEDD1, NEK1, NEK7, NELFA, NELFB, NELFE, NEXN, NF1, NFAT5, NFIA, NFIB, NFIC, NFIL3, NFRKB, NFX1, NFYA, NHS, NHSL1, NIBAN1, NIPBL, NKAP, NKRF, NKTR, NME2, NOB1, NOC2L, NOC3L, NOL12, NOL6, NOL9, NOLC1, NONO, NOP14, NOP2, NOP56, NOS1AP, NPM1, NPM3, NR2C1, NR2C2, NRBP1, NRDC, NSD1, NSL1, NSRP1, NSUN2, NT5C, NT5C3A, NUCKS1, NUFIP2, NUMA1, NUMBL, NUP35, NUP50, NUP58, NUP88, NUP98, NYAP2, OBSL1, OFD1, OGA, OGFR, OGT, OPHN1, ORC1, ORC2, OSBP, OSER1, OSMR, OTUD5, PABPC4, PABPN1, PACS1, PAGR1, PAIP1, PAK1, PAK2, PAK4, PALLD, PALM, PALM2AKAP2, PALMD, PAN3, PANK2, PARD3, PARG, PARN, PARP12, PARP2, PARVA, PATJ, PATL1, PBRM1, PBX2, PCBP1, PCBP2, PCDH1, PCDH7, PCF11, PCGF1, PCIF1, PCM1, PCNP, PDCD4, PDE3A, PDE4B, PDE4D, PDE8A, PDIA6, PDPK1, PDPR, PDS5A, PDS5B, PEAK1, PEBP1, PELP1, PER1, PEX14, PEX19, PGAM1, PGAM4, PGBD3, PGK1, PGM1, PGM3, PHC3, PHF10, PHF12, PHF14, PHF2, PHF3, PHF8, PHIP, PHRF1, PI4KA, PI4KB, PIAS1, PIGA, PJA2, PKN1, PKN2, PKP2, PKP3, PKP4, PLCL2, PLD1, PLEC, PLIN3, PLPP3, PML, PNISR, POC1B, PODXL, POGZ, POLDIP3, POLR1F, POLR1G, POLR2A, POP1, POP4, PPIE, PPIL4, PPIP5K1, PPIP5K2, PPME1, PPP1CA, PPP1R12A, PPP1R13L, PPP1R2, PPP1R3A, PPP6R1, PPP6R3, PQBP1, PRC1, PRCC, PRDX6, PRKDC, PRKRA, PRPF31, PRR11, PRR12, PRRC1, PSIP1, PSMD1, PSMD2, PSMD4, PSME3, PSPC1, PSRC1, PTK2, PTOV1, PTPN2, PTPRF, PTS, PTTG1, PUM1, PURB, PUS7, PYGO2, QSER1, QSOX2, RAB6A, RAB9A, RABL6, RAD18, RAD21, RAD50, RAD54L2, RAD9A, RAF1, RAI1, RAI14, RALY, RAPH1, RASAL2, RB1, RBBP6, RBBP7, RBM10, RBM12, RBM14, RBM15, RBM17, RBM25, RBM26, RBM27, RBM33, RBM39, RBM4, RBM47, RBM7, RBM8A, RBMS1, RBMS2, RBMS3, RBMX, RBP2, RC3H1, RCAN1, RCC1, RECQL5, REEP1, REEP3, REEP4, REPS1, RER1, RERE, REST, REXO4, RFC1, RFC3, RFFL, RFX5, RFX7, RGL3, RGPD4, RHOG, RHPN2, RIC1, RIC8A, RIF1, RILP, RIN1, RING1, RIOK2, RLF, RLIM, RMDN3, RMI1, RNF14, RNF20, RNF31, RNF34, RNF8, RNPC3, RO60, ROBO1, ROBO4, ROCK2, RPA1, RPAP1, RPAP2, RPL14, RPP38, RPRD2, RPTOR, RRAGC, RRAGD, RRAS2, RRBP1, RREB1, RRP15, RRP1B, RRP7A, RRP8, RSF1, RTF1, RTN3, RTN4, RUNDC1, SAFB, SAMD1, SAP30, SBNO1, SCFD1, SCML2, SCNM1, SCRIB, SCYL1, SCYL3, SDE2, SENP3, SENP6, SEPTIN9, SET, SETD2, SETX, SF3A1, SF3A3, SF3B1, SF3B2, SGO2, SGPP1, SGTA, SHC1, SIK1, SIN3A, SIN3B, SIPA1, SIX4, SKA3, SKIC2, SKP2, SLC33A1, SLC46A1, SLC49A4, SLK, SLTM, SLX4, SMAD2, SMAD3, SMAD9, SMC4, SMG1, SMG9, SND1, SNIP1, SNRK, SNTB2, SNW1, SNX1, SNX12, SNX14, SNX15, SNX16, SNX2, SNX3, SON, SORBS3, SOX13, SP1, SP100, SP110, SP2, SP3, SPAG1, SPAG5, SPAG9, SPECC1, SPECC1L, SPEN, SPHK2, SPIN1, SPTBN1, SPTLC2, SRF, SRP72, SRPK2, SRRM1, SRRM2, SRRT, SRSF2, SRSF3, SRSF4, SRSF6, SRSF7, SRSF9, SSBP3, SSH2, SSH3, STAG1, STAG2, STAT1, STAT3, STAU2, STIM1, STIM2, STIP1, STK26, STMN1, STRAP, STRN3, STUB1, STX10, STX6, STX7, SUDS3, SUGP1, SUGP2, SUN2, SUPT5H, SUPT6H, SUPV3L1, SVIL, SYAP1, SYMPK, SYNE1, SYNJ1, SYNPO, SYNRG, SZRD1, TAB3, TACC2, TACC3, TAF10, TAF12, TAF1C, TAF1D, TAF3, TAF6L, TAF7, TAF9, TANC1, TANC2, TAOK1, TAS2R43, TBX10, TBX3, TCEA1, TCF12, TCF20, TEAD3, TELO2, TENT5D, TERF2, TEX2, TFAP4, TFDP1, TFDP2, TFPT, TGIF1, TGIF2, TGS1, THAP4, THOC1, THOC2, THOC5, TICRR, TJAP1, TJP2, TKT, TLE3, TLE4, TLK1, TLN1, TMBIM1, TMCC1, TMEM9, TMF1, TMOD3, TMX1, TMX2, TNK1, TNS2, TNS3, TOE1, TOM1, TOMM22, TONSL, TOP2A, TOP2B, TP53BP2, TPD52, TPD52L1, TPD52L2, TPR, TPRN, TPX2, TRA2A, TRA2B, TRAF2, TRAF4, TRAF7, TRIM24, TRIM28, TRIM3, TRIO, TRIP10, TRIP12, TRIT1, TRMT1, TRMT1L, TRPM1, TRPS1, TRPV1, TRRAP, TSC2, TSNAX, TSR3, TTC28, TTC33, TTC7A, TTF1, TTK, TTYH3, TUT7, TWF1, TXLNG, TXNRD3, U2AF2, U2SURP, UBA1, UBAC1, UBAP1, UBB, UBE2O, UBE4B, UBL4A, UBL7, UBN2, UBQLN2, UBR1, UBR3, UBR4, UBR5, UBXN7, UCK1, UCKL1, UFD1, UHRF1, ULK1, UNG, UNK, USP18, UTP20, UTP3, VAMP4, VAPA, VAV2, VDAC1, VDAC2, VIPAS39, VSIR, WAC, WAPL, WASF2, WBP11, WDHD1, WDR11, WDR20, WDR24, WDR37, WDR43, WDR44, WDR47, WDR55, WDR59, WDR62, WDR7, WDR70, WDR75, WDR77, WIPI2, WIZ, WNK1, WRN, XAB2, XPC, XPO1, XPO4, XPO6, XPR1, XRCC1, XRCC4, XRCC6, XRN2, YAP1, YIF1A, YIPF2, YRDC, ZC3H3, ZC3H4, ZC3HC1, ZCRB1, ZEB1, ZFHX3, ZFP91, ZFR, ZFY, ZMYM2, ZMYM3, ZMYM4, ZNRF2, ZW10, ZYX, ZZZ3
Column: pone.0186806.s001.xls-quantification-Gene_names
Caption: on mass spectrometry and 4367 phosphorylation sites in 2100 proteins were quantified (Fig 1A, **S1 Table**)  All quantified proteins based on mass spectrometry in our study.After UV exposure, we identified 4491 phosphorylation sites in 2153 proteins and 4367 phosphorylation sites in 2100 proteins were quantified, The quantified phosphorylated proteins were considered to be up-regulated if quantitative ratio > 2. If quantitative ratio < 0.5, they were considered as down-regulated.(XLS)  Click here for additional data file

Genes (15): ADCY9, CCNB2, CHEK1, CHEK2, FOXO3, MET, PDE3A, PLPP3, POLR1F, RAF1, RPA1, SMAD9, SPHK2, TAB3, TRAF2
Column: pone.0186806.s004.xlsx-Sheet1-Gene_names
Caption: and Smad9 and ERK in the TGF-β signaling pathway were decreased after UV radiation (**S4 Table**)  Phosphorylation level of many proteins involved in different pathways was significantly changed after UV irradiation.The phosphorylation level at specific sites of Raf-1, MEK, ERK and PKC in the RAP1 signaling pathway, FOXO and 14-3-3 in the PI3K-AKT signaling pathway, and Smad9 and ERK in the TGF-β signaling pathway were decreased after UV radiation. The phosphorylation level at specific sites of CHK1, CHK2 and cyclin B in the P53 signaling pathway; TRAF2, TAB and ELKS in the NF-kappa B signaling pathway and many proteins in purine and lipid metabolism greatly increased after UV radiation.(XLSX)  Click here for additional data file

Paper: PMC5695813
